Source: Rummagene, which extracts columns of genes from supplementary tables. Genes are given as human symbols even where the study used another organism, and not in the table's order.

Genes (11): KAT7, HDAC2, HDAC3, ESCO2, CREBBP, HDAC1, HDAC8, AARS2, EP300, KAT5, KAT2A
Column: 13046_2025_3591_MOESM1_ESM.pdf-3-AARS1

Genes (12): SIRT2, SLC5A8, SMARCA4, SLC16A1, SIRT1, SLC16A7, SIRT3, SIRT6, LDHC, SLC16A4, LDHB, SLC5A12
Column: 13046_2025_3591_MOESM1_ESM.pdf-3-LDHA

Paper: PMC12752355
